Source: Rummagene, which extracts columns of genes from supplementary tables. Genes are given as human symbols even where the study used another organism, and not in the table's order.

Genes (5): BLOC1S3, ERMAP, FGF9, FTMT, TFF2
Column: sensors-23-09753.nxml--Image
Caption: **Table 6**  Results of fault diagnosis using data generation and image encoding-based CNN modelsVGGNetRPGAFMTFSPSC

Paper: PMC10748154
